Paper: PMC10607974
Source: Rummagene, which extracts columns of genes from supplementary tables. Genes are given as human symbols even where the study used another organism, and not in the table's order.

Column: life-13-01982.nxml--Proteins
Caption: There were protein–protein interactions with 25 proteins at the second shell level (Figure 6) (**Table 3**)  Predicted functional proteins associated with ATR, ERCC1, TOP2A, and ABCB1 (MDR1)TOPBP1ATRIPSLX4XPAERCC4ERCC1ATRTOP2A
Genes (9): ABCB1 ATR ATRIP ERCC1 ERCC4 SLX4 TOP2A TOPBP1 XPA

Column: life-13-01982.nxml--Associated_Proteins
Genes (8): ATR ATRIP ERCC1 ERCC4 SLX4 TOP2A TOPBP1 XPA
